Paper: PMC3117391
Gene lists read by software from the paper's tables and supplementary files (Rummagene). Names were converted to human gene symbols, whatever the organism studied; row order is not kept.

Column: btr202.nxml--Genes_with_significantly_higher_synergistic_effects
Caption: shows which molecules result in the synergistic effects. The prediction results are shown in **Table 2**  The predicted effects on molecules for combinationsGene PiNFKBIAPXNKRT8KRT18ACTBSTMN1HMGN2CDH1SREBF1CDC2RAC1PCNACCND1SYN1RRASGYS1RHOATRADDHLA-A
Genes (18): ACTB, CCND1, CDH1, GYS1, HLA-A, HMGN2, KRT18, KRT8, NFKBIA, PCNA, PXN, RAC1, RHOA, RRAS, SREBF1, STMN1, SYN1, TRADD
